Gene lists read by software from the paper's tables and supplementary files (Rummagene). Names were converted to human gene symbols, whatever the organism studied; row order is not kept.

Genes (257): BRPF3, MLLT3, CBX8, KAT7, KDM2B, KAT6A, KDM1A, TDRD3, MPHOSPH8, ING1, BRPF1, HAT1, PRMT1, HDAC6, ING2, PHF8, PRDM2, ORC2, L3MBTL2, SIRT7, SFMBT1, PDP1, EP300, NSD3, ZBTB4, SIRT1, SETD7, KDM4C, LRWD1, BRD1, PYGO2, BRD2, KDM5D, KAT6B, HDAC3, CDYL2, UHRF1, SMYD4, BAZ2A, WDR5, TP53BP1, BRWD1, KDM7A, HDAC4, ING3, PRMT3, NAA60, HDAC1, PADI4, HMGB1, KDM5A, MECP2, KMT2B, ZBTB33, MEAF6, SIRT6, TRIM33, SETD6, CIITA, L3MBTL1, BRD3, AIRE, HDAC9, PHF20L1, KDM3A, MORC3, ASH2L, HDAC2, ORC1, RIOX2, ATAD2, CXXC4, HDAC7, BAZ1B, ING5, ATAD2B, CDYL, RAG2, KAT2A, MBD6, DPF1, JADE1, BAZ2B, SGF29, KAT2B, KAT8, CBX4, KMT2C, CREBBP, MSH6, KMT5B, DOT1L, SPIN1, PRMT6, SETD1B, DPF2, SMYD5, KMT2E, SETDB1, CBX7, PHF19, EHMT1, HR, CHD4, EHMT2, KDM4E, EZH1, PRDM8, KDM8, PRMT7, BRD7, MBTD1, ZFP57, SUV39H1, KDM4B, SFMBT2, SETDB2, PHF1, SETD4, ING4, BRWD3, KDM5B, KDM1B, BRDT, CECR2, BPTF, NCOA3, ATF2, SPIN2A, KAT5, SIRT3, ARID4A, SUV39H2, KDM5C, MBD4, KMT2D, CHD5, CBX3, SMYD2, CBX2, ORC4, SPIN2B, CBX1, PRMT2, PRMT8, DMAP1, HDGFL2, DPF3, MBD3, TET3, GATAD1, MBD1, SUZ12, ZCWPW2, BRD9, PBRM1, KDM6B, PHF2, PYGO1, SETMAR, HDAC8, MBD5, DEK, DIDO1, CBX6, NCOA1, NSD1, KDM2A, EZH2, TRIM28, ORC5, TET1, JMJD6, CDY1, CHTOP, JMJD1C, PRDM9, NSD2, UBTF, TAF1, HIF1AN, KMT5C, CLOCK, SIRT2, HDAC5, PHF13, ZCWPW1, TAF1L, KMT2A, PRDM16, DNMT3B, PRDM7, UTY, MECOM, ZMYND8, GTF3C4, DNMT1, HDAC10, SPIN4, MSL3, CHD1, TRIM24, ATRX, TRIM66, PRMT9, CXXC5, KMT5A, SMYD1, EED, CARM1, NAA50, CHD8, ZMYND11, HDAC11, PRDM6, SETD3, SMYD3, CBX5, MTERF1, KDM6A, PAX6, TET2, CHD3, SETD1A, CHD2, KDM4D, JARID2, PWWP2B, MORC4, SIRT5, BRD4, PHIP, SMARCA2, RIOX1, ORC3, MORC1, SETD2, KDM4A, DNMT3L, KDM3B, ASH1L, KAT14, PRMT5, POGZ, PHF20, SPIN3, SMARCA4, MBD2, PADI2, SP100, SP140, NCOA2, LBR, ZBTB38, DNMT3A, L3MBTL3, PADI1
Column: 13105_2025_1095_MOESM1_ESM.xlsx-Suppl_Table_1-Gene_symbol

Genes (72): SETD3, TRIM24, HDAC1, BAZ2A, SUV39H2, BRPF1, BRPF3, TAF1, CHD8, CBX2, DEK, EHMT2, KDM3A, ATRX, UHRF1, TRIM28, TP53BP1, TRIM33, KDM4B, BPTF, BAZ1B, MECOM, PRMT3, PYGO2, SMARCA2, MSH6, UBTF, SPIN4, PHF19, KMT2E, ZMYND8, SETD2, SPIN1, SMARCA4, SETD7, KDM5B, L3MBTL1, KDM8, CBX5, TET1, NSD2, NAA50, BRD7, ATAD2, DNMT1, DNMT3A, BRD3, KDM3B, CBX1, ZCWPW1, ORC1, NSD1, SUZ12, SUV39H1, SIRT2, HDAC11, DNMT3B, SMYD5, SETD4, DPF2, PHIP, KDM1A, KAT7, CBX3, CHTOP, EED, LBR, POGZ, HDAC2, TET3, CDYL, EZH2
Column: 13105_2025_1095_MOESM1_ESM.xlsx-Suppl_Table_2-Gene_symbol

Genes (68): DNMT1, BAZ2A, CBX8, EED, ATAD2, L3MBTL1, TP53BP1, HDAC11, DEK, PHF20L1, DPF2, DNMT3B, SUZ12, CHD8, TRIM24, SUV39H1, EZH2, DIDO1, SMARCA4, SMYD5, CBX3, CDYL, TET3, HDAC1, NSD1, CBX4, JMJD6, SETDB1, KAT2A, SIRT7, PRMT3, SMYD3, SPIN4, KDM1A, NSD2, SPIN3, BRPF1, MECOM, BRD9, SUV39H2, PHF19, CBX1, PHIP, SETD4, KDM3A, LBR, TET1, CBX5, KDM5B, DNMT3A, ORC1, TRIM28, UBTF, CHTOP, SMYD2, EHMT2, PYGO2, ZMYND8, UHRF1, ASH1L, WDR5, CBX2, CHD4, MSH6, HDAC2, GATAD1, KAT7, KDM3B
Column: 13105_2025_1095_MOESM1_ESM.xlsx-Suppl_Table_4-68_genes_Upregulated

Genes (22): SIRT2, SIRT3, KAT2B, DNMT3L, CBX7, PADI4, SMARCA2, HDAC6, KDM8, KAT8, SETD3, BAZ2B, DPF3, MORC3, JMJD1C, ZCWPW1, KDM6B, ARID4A, SIRT1, PRMT9, SETD7, SIRT5
Column: 13105_2025_1095_MOESM1_ESM.xlsx-Suppl_Table_4-28_genes_Downregulated

Paper: PMC12373563
